Gene lists read by software from the paper's tables and supplementary files (Rummagene). Names were converted to human gene symbols, whatever the organism studied; row order is not kept.

Genes (844): A2ML1, ABCE1, ACAA1, ACADVL, ACAT1, ACBD3, ACO2, ACP3, ACTA1, ACTB, ACTC1, ACTG2, ACTN4, ACTR2, ACTR3, ADH1C, ADH7, AFF2, AGR2, AGTRAP, AHNAK, AHSA1, AHSG, AIMP1, AK2, AKR1A1, AKR1B1, AKR1B15, AKR1C1, ALB, ALDH1A1, ALDH1A3, ALDH3A1, ALDH9A1, ALDOA, ALDOC, ALOX15, ALYREF, ANP32A, ANXA1, ANXA11, ANXA2, ANXA3, ANXA4, ANXA5, ANXA6, ANXA8, AP2A1, APCS, API5, APMAP, APOA1, APOA2, APOBR, APPL1, APRT, AQP1, AQP3, AQP5, ARF3, ARF5, ARFGEF1, ARG1, ARHGAP1, ARHGDIA, ARHGDIB, ARL6IP5, ARPC1B, ARPC2, ARPC3, ARPC4, ARPC5, ARPC5L, ASPRV1, ASS1, ATIC, ATP5F1A, ATP5F1B, ATP5F1C, ATP5F1E, ATP5IF1, ATP5ME, ATP5MJ, ATP5PF, ATP5PO, ATP6AP2, ATP6V1A, ATP6V1B2, ATP6V1D, ATP6V1E1, ATP6V1F, ATP6V1G1, ATP6V1H, AZGP1, AZU1, B2M, BACE2, BCL2L15, BLMH, BPI, BPIFA1, BPIFB1, BPIFB2, BPIFB4, BTF3, C19orf33, C1QBP, C1orf116, C3, C4A, C5orf46, C6orf58, CALM1, CALML3, CALML5, CALR, CALU, CAMP, CANX, CAP1, CAPG, CAPN1, CAPN2, CAPNS1, CAPRIN1, CAPS, CAPZA1, CAPZA2, CASP14, CAST, CAT, CBR1, CCDC47, CCDC71, CCT3, CCT4, CCT5, CCT6A, CCT7, CCT8, CD14, CD44, CD99, CDA, CDH1, CDSN, CEACAM1, CEACAM5, CES1, CES2, CFB, CFI, CFL1, CHMP2A, CHMP5, CIB1, CKAP4, CKMT1A, CLC, CLDN18, CLIC1, CLIC6, CLNS1A, CLTA, CLTC, CLU, CMPK1, CNDP2, CNN2, CNOT12, COG1, COL10A1, COL17A1, COL5A1, COMT, COPA, CORO1A, COTL1, COX4I1, COX5A, COX5B, COX6A1, COX6C, COXFA4, COXFA4L3, CP, CPA4, CPNE1, CRIP2, CRISP3, CRNN, CRP, CRYBG2, CRYM, CS, CSDE1, CSN1S1, CSN2, CST3, CSTA, CSTB, CTBS, CTNNA1, CTNNB1, CTSA, CTSB, CTSC, CTSD, CTSG, CTTN, CYB5B, CYBA, CYBB, CYCS, CYRIB, CYSRT1, DAG1, DBI, DBNL, DCD, DDT, DDX39A, DDX39B, DDX3X, DEFA1, DENR, DHRS4, DIABLO, DLD, DMBT1, DMKN, DNAJB1, DOCK6, DPP3, DPP7, DPYSL2, DSC1, DSC2, DSC3, DSG1, DSG3, DSP, DYNC1I2, EBP, ECHS1, EEF1A1, EEF1B2, EEF1D, EEF1G, EEF2, EFHD2, EHD1, EIF2B2, EIF2S3, EIF4A1, EIF4H, EIF5A, EIF6, ELANE, ENO1, EPHX1, EPPK1, ERLIN2, ERP29, ETFA, EVPL, EZR, F11R, F2, F3, F5, FABP5, FAF2, FAM107B, FAM3B, FCER1G, FCGBP, FGA, FGB, FGG, FGR, FKBP1A, FLG, FLG2, FLNA, FLNB, FN1, FPR1, FPR2, FTH1, FURIN, FXYD3, G3BP1, G6PD, GAPDH, GC, GCA, GCN1, GET3, GIPC1, GLRX3, GLTP, GLUD1, GLUL, GNAI3, GNB1, GNB2, GNG5, GOLM1, GOT1, GOT2, GP2, GPI, GRB2, GRID2IP, GSDMA, GSN, GSR, GSTA2, GSTK1, GSTO1, GSTP1, H1-0, H1-10, H1-2, H1-3, H1-4, H1-5, H2AC11, H2AC18, H2AC21, H2AC6, H2AC7, H2AX, H2AZ1, H2AZ2, H2BC12, H2BC14, H2BC15, H2BC18, H2BC21, H2BC4, H2BC5, H3-3A, H3-4, H3-7, H3C15, H4C1, HADHA, HADHB, HAL, HBA1, HBB, HCLS1, HDGF, HEBP2, HIGD1A, HINT1, HK1, HLA-A, HLA-E, HM13, HMGB1, HMGB2, HMGN2, HNRNPA0, HNRNPA1, HNRNPA2B1, HNRNPA3, HNRNPAB, HNRNPC, HNRNPK, HNRNPU, HNRNPUL2, HP, HP1BP3, HPX, HSP90AA1, HSP90AB1, HSP90B1, HSPA1A, HSPA5, HSPA8, HSPB1, HSPD1, HSPE1, HYOU1, IDE, IDH1, IFIT3, IGLL5, IL16, IL1RN, IL37, ILF3, IMPA1, IQGAP1, ISG15, ITGAM, ITGB2, ITIH4, ITPA, IVL, JCHAIN, JUP, KARS1, KLK10, KLK14, KLK5, KLK9, KRT1, KRT10, KRT13, KRT14, KRT15, KRT16, KRT17, KRT18, KRT19, KRT23, KRT24, KRT4, KRT5, KRT6A, KRT6B, KRT7, KRT8, KRT9, KRTDAP, LACRT, LANCL2, LAP3, LASP1, LBR, LCN1, LCN15, LCN2, LCP1, LDHA, LDHB, LGALS3, LGALS3BP, LGALS7, LMNA, LMO7, LPO, LRRC26, LSM2, LSM3, LSP1, LSR, LTA4H, LTF, LUM, LYPD2, LYZ, M6PR, MACROH2A1, MAN2B1, MAPK1, MAPK1IP1L, MAPK3, MCFD2, MDH1, MDH2, ME1, MESD, MGP, MICALL2, MIF, MMP9, MNDA, MPC1, MPO, MRPL45, MS4A3, MSLN, MT-ATP8, MT-CO2, MTA2, MTPN, MUC1, MUC17, MUC4, MUC5AC, MUC7, MVB12A, MVP, MX1, MYH14, MYH9, MYL12A, MYL12B, MYL6, NACA, NAGK, NAMPT, NAP1L4, NAPA, NAPRT, NDRG1, NDRG2, NDUFAB1, NDUFC2, NDUFV2, NEU2, NHERF1, NIBAN2, NIPSNAP3A, NME2, NONO, NPEPPS, NPM1, NQO1, NSF, NUCB1, NUCB2, NUCLEOLIN, OCIAD1, ODAM, OPRPN, ORM1, OSTF1, OTUB1, P4HB, PADI4, PAK2, PARK7, PCBP1, PCDH1, PCMT1, PDCD10, PDCD6IP, PDIA3, PDIA4, PDIA6, PDLIM1, PDLIM5, PEBP1, PFDN4, PFKP, PFN1, PGAM1, PGD, PGK1, PGLS, PGM1, PGM2, PGRMC1, PHGDH, PIGR, PIP, PKM, PKP1, PKP3, PLEC, PLIN3, PLS3, PNP, PODXL, POLDIP3, POTEE, POTEF, POTEI, PPA1, PPIA, PPIB, PPL, PPP1CC, PPP1R12A, PRB1, PRB2, PRB3, PRB4, PRDX1, PRDX2, PRDX3, PRDX5, PRDX6, PRH1, PROM1, PRR27, PRR4, PRTN3, PSMA1, PSMA2, PSMA4, PSMA5, PSMA6, PSMA7, PSMB10, PSMB2, PSMB3, PSMB5, PSMB6, PSMB7, PSMB8, PSMC1, PSMC3, PSMD1, PSMD2, PSMD6, PSMD7, PSMD8, PSME1, PSME2, PSME3, PTBP1, PTMA, PYCARD, PYGB, PYGL, QDPR, QSOX1, RAB11B, RAB11FIP1, RAB3D, RAB7A, RAC1, RAC2, RAD23B, RALY, RAN, RANBP1, RAP1B, RARRES1, RBM39, RBM8A, RHOG, RIGI, RNASE2, RNASE3, RNASE7, RNH1, RPA2, RPL13, RPL13A, RPL14, RPL17, RPL18, RPL19, RPL21, RPL22, RPL23A, RPL24, RPL27, RPL28, RPL29, RPL31, RPL32, RPL35A, RPL38, RPL4, RPL5, RPL6, RPL7, RPL7A, RPL8, RPL9, RPLP0, RPLP1, RPLP2, RPN2, RPS10, RPS11, RPS13, RPS14, RPS15, RPS16, RPS17, RPS18, RPS19, RPS2, RPS20, RPS23, RPS26, RPS27, RPS29, RPS3, RPS3A, RPS4X, RPS5, RPS6, RPS7, RPSA, RPTN, RTN4, RYR2, S100A10, S100A11, S100A12, S100A16, S100A2, S100A4, S100A6, S100A7, S100A8, S100A9, S100P, SAA1, SAA2, SACK1H, SAMHD1, SBSN, SCEL, SCFD1, SCGB1A1, SCGB1C2, SCGB1D2, SCGB2A1, SCGB2A2, SDCBP, SDF4, SEC22B, SEC24C, SEC61B, SEMG2, SEPTIN12, SEPTIN8, SERBP1, SERPINA1, SERPINA3, SERPINB12, SERPINB13, SERPINB3, SERPINB4, SERPINB5, SERPINC1, SERPINF1, SERPING1, SF3A3, SF3B5, SFN, SFPQ, SFT2D2, SH3BGRL, SH3BGRL3, SH3GL1, SIRPA, SLC25A3, SLC26A2, SLC2A3, SLC6A14, SMR3B, SNRNP40, SNRPD1, SNRPD2, SNX5, SORT1, SPAM1, SPCS2, SPRR3, SPTAN1, SPTBN1, SQOR, SRGN, SRI, SRRM2, SRSF2, SRSF5, STATH, STMN1, STOM, SUB1, SUCLG2, SUMO2, TACC2, TACSTD2, TAGLN2, TALDO1, TAP1, TBCA, TCN1, TCP1, TF, THBS1, TJP1, TKT, TLN1, TMEM109, TMEM165, TMEM178A, TMEM40, TMPRSS11D, TMSB10, TMSB4X, TNFSF13, TOMM22, TPI1, TPM3, TPPP3, TPT1, TREX2, TRIM28, TRIM29, TRIQK, TRMT112, TTR, TUBA1A, TUBA1B, TUBA1C, TUBA4A, TUBB, TUBB4B, TUFM, TWF2, TXN, TXNDC17, TXNL1, TYMP, U2AF2, UBA1, UBA52, UBAP1, UBE2V1, UBE2V2, UPK3BL1, UQCRC2, USP15, VAMP3, VAPB, VAT1, VAV1, VCP, VIM, VPS37B, VSIG10L, VTN, WARS1, WBP2NL, WDR1, WDR77, XRCC5, XRCC6, YBX1, YWHAB, YWHAE, YWHAG, YWHAH, YWHAQ, YWHAZ, ZG16B, ZNF185, ZYX
Column: ao2c01864_si_004.txt--Gene
Caption: ao2c01864_si_004.txt

Genes (6): ACTB, GAPDH, KRT8, PIGR, PRB1, TMSB10
Column: ao2c01864.nxml--gene
Caption: correspond to 1015 proteins, and the summary of counts can be found in Supplementary **Table 3**  Top 20 Peptides Based on Total Spectral CountsPIGRTMSB10GAPDHPRB1ACTBKRT8

Genes (1646): A1BG, A2M, A2ML1, ABCC10, ABCE1, ABCF1, ABHD10, ABRACL, ACAA1, ACADVL, ACAP2, ACAT1, ACAT2, ACBD3, ACO2, ACP1, ACP3, ACP7, ACSL1, ACTA1, ACTB, ACTC1, ACTG2, ACTN1, ACTN4, ACTR2, ACTR3, ACY1, ADAM15, ADAM28, ADCY7, ADCYAP1R1, ADD1, ADH1C, ADH5, ADH7, ADIRF, ADPGK, ADRM1, ADSS2, AEBP1, AFF2, AFF3, AFG2A, AGR2, AGT, AGTRAP, AHCY, AHCYL1, AHNAK, AHSA1, AHSG, AIMP1, AK2, AKR1A1, AKR1B1, AKR1B15, AKR1C1, AKR1C2, AKR1C3, ALB, ALCAM, ALDH18A1, ALDH1A1, ALDH1A3, ALDH3A1, ALDH7A1, ALDH9A1, ALDOA, ALDOC, ALG5, ALKAL1, ALMS1, ALOX15, ALOX5, ALYREF, AMPD2, AMY1A, ANG, ANGPTL5, ANK2, ANKHD1, ANKRD11, ANKRD22, ANKRD35, ANP32A, ANP32B, ANPEP, ANXA1, ANXA11, ANXA2, ANXA3, ANXA4, ANXA5, ANXA6, ANXA7, ANXA8, AOAH, AP1B1, AP2A1, AP3S1, APBB1IP, APCS, APEH, APEX1, API5, APMAP, APOA1, APOA2, APOA4, APOBR, APOC1, APOC2, APOC3, APOE, APPL1, APRT, AQP1, AQP3, AQP5, AQP9, ARAP3, ARF3, ARF4, ARF5, ARF6, ARFGEF1, ARG1, ARHGAP1, ARHGDIA, ARHGDIB, ARID4A, ARID5A, ARL6IP1, ARL6IP5, ARL8A, ARPC1A, ARPC1B, ARPC2, ARPC3, ARPC4, ARPC5, ARPC5L, ASL, ASPH, ASPRV1, ASRGL1, ASS1, ATIC, ATL3, ATOX1, ATP10D, ATP1A1, ATP2B4, ATP5F1A, ATP5F1B, ATP5F1C, ATP5F1D, ATP5F1E, ATP5IF1, ATP5ME, ATP5MG, ATP5MJ, ATP5PF, ATP5PO, ATP6AP1, ATP6AP2, ATP6V0A1, ATP6V1A, ATP6V1B2, ATP6V1D, ATP6V1E1, ATP6V1F, ATP6V1G1, ATP6V1H, AZGP1, AZU1, B2M, B4GALT1, BACC1, BACE2, BAIAP3, BANF1, BASP1, BBS4, BCAP31, BCKDHA, BCL2L13, BCL2L15, BGN, BIN2, BLMH, BLVRA, BPI, BPIFA1, BPIFB1, BPIFB2, BPIFB4, BRD4, BRK1, BST1, BTF3, BTF3L4, BTLA, BUB3, BZW1, BZW2, C19orf33, C19orf53, C1QBP, C1orf116, C3, C4A, C4BPA, C5, C5AR2, C5orf46, C6orf58, C8G, C9, CALHM4, CALM1, CALML3, CALML5, CALR, CALU, CAMP, CAND1, CANX, CAP1, CAP2, CAPG, CAPN1, CAPN2, CAPNS1, CAPRIN1, CAPS, CAPZA1, CAPZA2, CARHSP1, CASKIN2, CASP14, CAST, CAT, CAV2, CBFA2T3, CBR1, CBR4, CC2D1B, CCAR2, CCDC47, CCDC71, CCN1, CCT2, CCT3, CCT4, CCT5, CCT6A, CCT7, CCT8, CD14, CD36, CD44, CD93, CD99, CDA, CDADC1, CDC37, CDC42, CDH1, CDSN, CEACAM1, CEACAM5, CELSR1, CES1, CES2, CFAP52, CFB, CFI, CFL1, CHCHD3, CHID1, CHL1, CHMP1A, CHMP2A, CHMP2B, CHMP4B, CHMP5, CHP1, CIB1, CIRBP, CKAP4, CKMT1A, CLC, CLCA4, CLDN18, CLIC1, CLIC3, CLIC4, CLIC6, CLINT1, CLNS1A, CLPTM1, CLTA, CLTB, CLTC, CLU, CMPK1, CNDP2, CNN2, CNOT12, CNTN6, COCH, COG1, COL10A1, COL13A1, COL17A1, COL19A1, COL1A1, COL5A1, COL5A2, COL5A3, COL7A1, COL9A2, COMT, COPA, COPB2, COPE, COPS8, CORO1A, CORO1B, CORO1C, COTL1, COX4I1, COX5A, COX5B, COX6A1, COX6B1, COX6C, COX7A2, COX7A2L, COXFA4, COXFA4L3, CP, CPA4, CPE, CPNE1, CPNE3, CPNE9, CPSF1, CREB3L2, CRIP2, CRISP3, CRLF2, CRNN, CRP, CRYBG2, CRYM, CRYZ, CS, CSDE1, CSE1L, CSN1S1, CSN2, CSNK2B, CST3, CSTA, CSTB, CTBS, CTCF, CTNNA1, CTNNB1, CTSA, CTSB, CTSC, CTSD, CTSG, CTTN, CUTA, CYB5B, CYB5R1, CYB5R2, CYB5R3, CYBA, CYBB, CYCS, CYFIP1, CYRIB, CYSRT1, CYYR1, DAG1, DARS1, DBI, DBNDD2, DBNL, DCD, DCST1, DCTN1, DCTN2, DCTN4, DCUN1D1, DDT, DDX1, DDX19A, DDX24, DDX39A, DDX39B, DDX3X, DDX5, DECR1, DEF6, DEFA1, DENR, DHRS4, DHX29, DHX9, DIABLO, DIP2A, DKK3, DLAT, DLD, DLGAP2, DLST, DMBT1, DMKN, DNAH3, DNAH9, DNAJA2, DNAJB1, DNAJB11, DNAJC3, DNAJC5, DNASE1L1, DNASE1L2, DNM2, DOCK2, DOCK6, DPP3, DPP7, DPYSL2, DRP2, DSC1, DSC2, DSC3, DSG1, DSG3, DSP, DSTN, DUSP14, DYNC1H1, DYNC1I2, DYNC1LI1, DYSF, EBP, ECH1, ECHS1, ECI1, ECM1, EEF1A1, EEF1AKMT4, EEF1B2, EEF1D, EEF1G, EEF2, EFHD2, EFTUD2, EGFLAM, EHD1, EIF1B, EIF2AK2, EIF2B2, EIF2S3, EIF3A, EIF3B, EIF3E, EIF3F, EIF3H, EIF3I, EIF4A1, EIF4A2, EIF4A3, EIF4E, EIF4G1, EIF4H, EIF5, EIF5A, EIF6, ELANE, ELK1, ELOVL5, EML2, ENO1, ENO2, ENPP4, ENTPD5, EPHA7, EPHX1, EPPK1, EPS8L1, EPS8L2, EPX, ERBB2, ERH, ERLIN2, ERO1A, ERP29, ERP44, ESD, ETFA, EVPL, EXOC4, EZR, F11R, F13A1, F2, F3, F5, FAAH, FABP5, FAF1, FAF2, FAM107B, FAM120A, FAM162A, FAM174A, FAM234A, FAM3B, FAM3C, FASN, FAT2, FAU, FBP1, FCER1G, FCGBP, FCGR2C, FCGR3B, FERMT3, FFAR3, FGA, FGB, FGF2, FGG, FGR, FH, FIS1, FKBP11, FKBP1A, FKBP2, FLG, FLG2, FLNA, FLNB, FLOT1, FLOT2, FMO3, FN1, FNTB, FPR1, FPR2, FREM2, FREM3, FRRS1, FSCN1, FTH1, FUBP1, FURIN, FUS, FXN, FXYD3, G3BP1, G6PD, GALE, GALR3, GAN, GANAB, GAPDH, GAREM1, GARS1, GBA1, GBP6, GC, GCA, GCC1, GCLM, GCN1, GCNA, GDA, GDF5, GDI2, GDPD3, GET3, GGCT, GGH, GIPC1, GLA, GLIPR1, GLIPR2, GLOD4, GLRX, GLRX3, GLTP, GLUD1, GLUL, GMPR2, GMPS, GNAI2, GNAI3, GNB1, GNB2, GNG5, GNPDA1, GOLM1, GOT1, GOT2, GP2, GPD2, GPI, GPRC5B, GPX4, GRB2, GRHPR, GRID2IP, GSDMA, GSDMD, GSN, GSR, GSS, GSTA1, GSTA2, GSTK1, GSTO1, GSTP1, GTF2A1, GYG1, H1-0, H1-10, H1-2, H1-3, H1-4, H1-5, H2AC1, H2AC11, H2AC18, H2AC21, H2AC6, H2AC7, H2AJ, H2AX, H2AZ1, H2AZ2, H2BC12, H2BC13, H2BC14, H2BC15, H2BC18, H2BC21, H2BC4, H2BC5, H3-3A, H3-4, H3-7, H3C15, H4C1, HACL2, HADH, HADHA, HADHB, HAL, HARS1, HAS1, HBA1, HBB, HCFC1, HCLS1, HDGF, HDLBP, HEBP2, HEXB, HIBCH, HIGD1A, HINT1, HK1, HK3, HLA-A, HLA-B, HLA-C, HLA-E, HM13, HMCN1, HMGA1, HMGB1, HMGB2, HMGN2, HMOX2, HNRNPA0, HNRNPA1, HNRNPA2B1, HNRNPA3, HNRNPAB, HNRNPC, HNRNPCL1, HNRNPDL, HNRNPH1, HNRNPK, HNRNPL, HNRNPM, HNRNPR, HNRNPU, HNRNPUL2, HP, HP1BP3, HPX, HSD17B10, HSD17B12, HSP90AA1, HSP90AB1, HSP90B1, HSPA1A, HSPA2, HSPA4, HSPA5, HSPA8, HSPA9, HSPB1, HSPD1, HSPE1, HSPH1, HTRA1, HTT, HYOU1, IAH1, IDE, IDH1, IFIT1, IFIT3, IFITM1, IGF2, IGLL5, IL16, IL1RN, IL36G, IL37, ILF3, IMMT, IMPA1, INTS7, IQGAP1, IRS4, ISG15, ISOC2, ITGA11, ITGA8, ITGAL, ITGAM, ITGB2, ITIH3, ITIH4, ITLN1, ITPA, IVL, JCHAIN, JUP, KARS1, KAT6B, KHDRBS1, KIAA0319L, KIAA0753, KIT, KLK10, KLK11, KLK14, KLK5, KLK9, KNDC1, KRT1, KRT10, KRT13, KRT14, KRT15, KRT16, KRT17, KRT18, KRT19, KRT2, KRT23, KRT24, KRT4, KRT5, KRT6A, KRT6B, KRT7, KRT73, KRT8, KRT9, KRTDAP, KYNU, LACRT, LAD1, LAMP1, LAMTOR2, LAMTOR3, LANCL2, LAP3, LASP1, LBR, LCK, LCN1, LCN15, LCN2, LCP1, LDHA, LDHB, LETM1, LGALS3, LGALS3BP, LGALS4, LGALS7, LINS1, LITAF, LMNA, LMNB1, LMO7, LPCAT2, LPO, LRBA, LRG1, LRIF1, LRRC26, LRRC59, LRRC66, LRRFIP1, LSM2, LSM3, LSP1, LSR, LTA4H, LTF, LUM, LYPD2, LYZ, M6PR, MACROH2A1, MAGEL2, MAMDC4, MAMLD1, MAN2B1, MAN2B2, MAP1A, MAP2, MAP2K3, MAP3K12, MAP4, MAPK1, MAPK14, MAPK1IP1L, MAPK3, MAPRE1, MAT2A, MATR3, MAVS, MBD4, MBNL1, MCFD2, MCM3AP, MCM5, MCUR1, MDH1, MDH2, MDM4, MDN1, ME1, ME2, MED12, MED13L, MED19, MESD, METAP2, MEX3C, MEX3D, MFF, MGP, MICALL2, MIF, MISP, MMP8, MMP9, MNDA, MPC1, MPO, MROH2A, MRPL45, MRPS22, MRPS5, MS4A3, MSLN, MSN, MSRB1, MT-ATP8, MT-CO2, MTA2, MTCL3, MTF1, MTHFD1, MTMR4, MTPN, MUC1, MUC16, MUC17, MUC19, MUC4, MUC5AC, MUC5B, MUC7, MVB12A, MVP, MX1, MYH14, MYH9, MYL12A, MYL12B, MYL6, MYO1F, MYO5A, MYOF, N4BP2, NACA, NADSYN1, NAGK, NAMPT, NANS, NAP1L4, NAPA, NAPRT, NBEA, NCAN, NCBP3, NCCRP1, NCF2, NCF4, NCKAP1, NDRG1, NDRG2, NDUFA5, NDUFAB1, NDUFB10, NDUFB6, NDUFC2, NDUFS1, NDUFS5, NDUFS6, NDUFV2, NEBL, NEU2, NHERF1, NHS, NHSL3, NIBAN1, NIBAN2, NIPSNAP3A, NKX2-4, NLRP12, NLRP2, NMB, NME1, NME2, NME8, NONO, NOP53, NPEPPS, NPHP3, NPM1, NQO1, NR2C2, NRAS, NSDHL, NSF, NSMAF, NT5E, NTMT1, NUCB1, NUCB2, NUCLEOLIN, NUDT17, NUMA1, NUMBL, NUP62, OAS1, OAS3, OCIAD1, ODAM, OGDH, OLFM4, OPRPN, OR4K15, OR4S2, ORM1, OSBP, OSMR, OSTF1, OTOG, OTUB1, OXSR1, P2RY8, P4HB, PABPC1, PADI4, PAICS, PAIP2, PAK1, PAK2, PAK6, PAM, PARK7, PAWR, PCBP1, PCDH1, PCDHGA6, PCMT1, PCNA, PCNT, PCNX1, PCYOX1, PDCD10, PDCD6IP, PDE4DIP, PDIA3, PDIA4, PDIA6, PDLIM1, PDLIM3, PDLIM5, PDXDC1, PDZK1IP1, PEBP1, PELP1, PERP, PFDN4, PFKL, PFKP, PFN1, PGAM1, PGD, PGK1, PGLS, PGM1, PGM2, PGRMC1, PHB1, PHB2, PHC2, PHGDH, PHLDA2, PI3, PICALM, PIGR, PIN1, PIP, PKM, PKP1, PKP3, PLA2G2A, PLA2G4B, PLCB4, PLEC, PLEK, PLEKHO2, PLG, PLIN3, PLS3, PLTP, PM20D1, PML, PMM2, PMPCA, PNP, PNPT1, PODXL, POLD2, POLDIP3, POR, POSTN, POTEE, POTEF, POTEI, POU2F1, PPA1, PPA2, PPIA, PPIB, PPL, PPP1CC, PPP1R12A, PPP2R1A, PPP2R2A, PPP4C, PRAM1, PRAP1, PRB1, PRB2, PRB3, PRB4, PRDX1, PRDX2, PRDX3, PRDX4, PRDX5, PRDX6, PRH1, PRKAR2B, PRKCD, PRKDC, PRMT1, PROM1, PRPF19, PRPH, PRR15, PRR27, PRR4, PRSS8, PRTN3, PSAP, PSAPL1, PSMA1, PSMA2, PSMA3, PSMA4, PSMA5, PSMA6, PSMA7, PSMB1, PSMB10, PSMB2, PSMB3, PSMB4, PSMB5, PSMB6, PSMB7, PSMB8, PSMC1, PSMC2, PSMC3, PSMC4, PSMC5, PSMC6, PSMD1, PSMD11, PSMD14, PSMD2, PSMD6, PSMD7, PSMD8, PSME1, PSME2, PSME3, PTBP1, PTMA, PTMS, PTPRC, PTPRD, PWWP3A, PXN, PYCARD, PYGB, PYGL, QDPR, QSOX1, RAB11B, RAB11FIP1, RAB13, RAB14, RAB1A, RAB21, RAB27A, RAB2A, RAB35, RAB3D, RAB5A, RAB6A, RAB7A, RAB8A, RAC1, RAC2, RACK1, RAD21, RAD23A, RAD23B, RAI1, RALB, RALGDS, RALY, RAN, RANBP1, RAP1B, RARRES1, RARS1, RBBP6, RBFOX3, RBM15B, RBM3, RBM39, RBM41, RBM8A, RBMX, RCOR2, REPS1, RETN, RFX3, RHOA, RHOG, RIGI, RIOK3, RMC1, RNASE1, RNASE2, RNASE3, RNASE7, RNH1, RNPEP, RPA2, RPL10A, RPL12, RPL13, RPL13A, RPL14, RPL15, RPL17, RPL18, RPL18A, RPL19, RPL21, RPL22, RPL23, RPL23A, RPL24, RPL26, RPL27, RPL27A, RPL28, RPL29, RPL3, RPL30, RPL31, RPL32, RPL34, RPL35, RPL35A, RPL36, RPL36A, RPL37A, RPL38, RPL4, RPL5, RPL6, RPL7, RPL7A, RPL8, RPL9, RPLP0, RPLP1, RPLP2, RPN1, RPN2, RPS10, RPS11, RPS12, RPS13, RPS14, RPS15, RPS16, RPS17, RPS18, RPS19, RPS2, RPS20, RPS21, RPS23, RPS25, RPS26, RPS27, RPS27A, RPS28, RPS29, RPS3, RPS3A, RPS4X, RPS5, RPS6, RPS7, RPS8, RPSA, RPTN, RRAD, RRBP1, RSPH9, RTN3, RTN4, RUVBL1, RUVBL2, RYR2, S100A10, S100A11, S100A12, S100A14, S100A16, S100A2, S100A4, S100A6, S100A7, S100A8, S100A9, S100P, SAA1, SAA2, SACK1H, SAFB2, SALL3, SAMD9, SAMHD1, SAMM50, SAR1B, SARNP, SBSN, SCAMP2, SCAMP3, SCEL, SCFD1, SCGB1A1, SCGB1C2, SCGB1D1, SCGB1D2, SCGB2A1, SCGB2A2, SCP2, SDCBP, SDCBP2, SDF2L1, SDF4, SDR9C7, SEC13, SEC14L2, SEC22B, SEC24C, SEC61B, SEL1L, SEMG1, SEMG2, SEPTIN11, SEPTIN12, SEPTIN7, SEPTIN8, SERBP1, SERPINA1, SERPINA12, SERPINA3, SERPINB1, SERPINB12, SERPINB13, SERPINB2, SERPINB3, SERPINB4, SERPINB5, SERPINB8, SERPINC1, SERPINF1, SERPINF2, SERPING1, SETD1B, SF3A3, SF3B1, SF3B3, SF3B5, SFN, SFPQ, SFT2D2, SGPP1, SH3BGRL, SH3BGRL3, SH3GL1, SHC1, SIAH2, SIL1, SIRAL1, SIRPA, SLC13A2, SLC13A3, SLC1A6, SLC25A24, SLC25A3, SLC25A5, SLC26A2, SLC27A4, SLC2A3, SLC41A3, SLC44A3, SLC44A5, SLC50A1, SLC6A14, SLC9B2, SLK, SMARCB1, SMG5, SMR3B, SND1, SNF8, SNRNP40, SNRNP70, SNRPA, SNRPD1, SNRPD2, SNRPD3, SNRPF, SNX12, SNX14, SNX2, SNX5, SOAT2, SOCS7, SOD2, SORD, SORT1, SPAM1, SPATA18, SPCS2, SPEN, SPINK5, SPINT1, SPRR3, SPTAN1, SPTBN1, SPTBN2, SQOR, SREBF1, SRGN, SRI, SRRM2, SRRT, SRSF1, SRSF10, SRSF2, SRSF3, SRSF5, SSBP1, SSR2, ST13, STATH, STAU1, STIP1, STMN1, STOM, STOML2, STXBP2, SUB1, SUCLG1, SUCLG2, SULT1E1, SULT2B1, SUMO2, SUPT20HL1, SUPT20HL2, SYK, SYPL1, SYPL2, SYT7, TACC2, TACR2, TACSTD2, TAF1C, TAGLN2, TALDO1, TAP1, TAP2, TBC1D32, TBCA, TCN1, TCP1, TCP11, TECR, TERT, TF, TFG, TGM1, TGM2, TGM3, TGM4, THBS1, THEMIS2, TIAL1, TIFAB, TJP1, TJP2, TKT, TLN1, TLR2, TM9SF1, TM9SF2, TMED8, TMEM109, TMEM131, TMEM14C, TMEM165, TMEM175, TMEM178A, TMEM255B, TMEM40, TMEM87B, TMOD3, TMPRSS11A, TMPRSS11D, TMPRSS11E, TMPRSS7, TMSB10, TMSB4X, TMSB4Y, TNFSF13, TNRC18, TNRC6A, TOGARAM2, TOM1, TOMM20, TOMM22, TOMM70, TOP1, TOPBP1, TOR1A, TOR1AIP1, TP53I3, TPD52, TPD52L2, TPI1, TPM3, TPM4, TPP1, TPPP3, TPT1, TREX2, TRIL, TRIM10, TRIM16, TRIM28, TRIM29, TRIQK, TRMT112, TRMT5, TRPM6, TSPO, TSR3, TST, TTBK2, TTC17, TTN, TTR, TUBA1A, TUBA1B, TUBA1C, TUBA4A, TUBB, TUBB2A, TUBB4B, TUBG1, TUFM, TWF2, TXN, TXNDC17, TXNL1, TXNRD1, TYMP, U2AF2, UBA1, UBA52, UBAP1, UBAP2, UBE2K, UBE2L6, UBE2N, UBE2V1, UBE2V2, UBQLN1, UGDH, UGP2, UGT3A1, UNC13D, UPK3BL1, UQCRB, UQCRC1, UQCRC2, UQCRQ, USH2A, USO1, USP15, USP19, VAMP3, VAPA, VAPB, VARS1, VAT1, VAV1, VCL, VCP, VDAC1, VIM, VMO1, VOPP1, VPS35, VPS37B, VPS4B, VSIG10L, VTN, VWA5A, WARS1, WASF2, WBP11, WBP2NL, WDR1, WDR20, WDR77, WHAMM, XKR4, XRCC5, XRCC6, YARS1, YBX1, YBX3, YOD1, YTHDF2, YWHAB, YWHAE, YWHAG, YWHAH, YWHAQ, YWHAZ, ZC3H12D, ZC3H14, ZC3H4, ZC3HAV1, ZEB2, ZG16B, ZMAT3, ZNF185, ZNF207, ZNF318, ZNF324, ZNF512B, ZNF518A, ZNF865, ZRANB2, ZYX
Column: ao2c01864_si_003.txt--Gene
Caption: ao2c01864_si_003.txt

Paper: PMC9113002 (part 1 of 2)
